Gene lists read by software from the paper's tables and supplementary files (Rummagene). Names were converted to human gene symbols, whatever the organism studied; row order is not kept.

Genes (13): CCL2, CCL3, CDH5, ICAM1, IFIT1, IL1B, IL6, ISG15, NOS3, RSAD2, THBD, VCAM1, VWF
Column: mbio.01933-26-s0001.docx-0-Gene_target

Paper: PMC13712801
